Paper: PMC9713933
Gene lists read by software from the paper's tables and supplementary files (Rummagene). Names were converted to human gene symbols, whatever the organism studied; row order is not kept.

Column: Table_7.csv--Unnamed_0; Table_7.csv--gene
Caption: Click here for additional data file
Genes (1416): AAK1 AAMDC AAMP AASDH AASDHPPT ABCE1 ABI2 ACADVL ACAT1 ACAT2 ACO2 ACOT8 ACP2 ACSL3 ACTG1 ACTR2 ADAR ADD3 ADGRL2 ADI1 ADNP ADRA2A ADSS2 AFDN AFF4 AFG3L2 AGO2 AGO3 AGTRAP AHDC1 AHI1 AIP AK1 AKAP12 AKAP13 AKAP17A AKAP7 AKIRIN1 ALCAM ALDH2 ALDH3A2 ALYREF AMD1 ANKLE2 ANKRD11 ANKRD12 ANKRD17 ANKRD9 ANP32B ANTKMT AP1S1 AP3B1 APC APLP2 APOA1 APOC1 APOE APP APPL1 ARB2A ARCN1 ARF1 ARF6 ARGLU1 ARHGAP28 ARHGAP5 ARID1A ARID1B ARID4A ARIH1 ARL4A ARL5B ARPC1A ARPC2 ARPC3 ASAP1 ASH1L ASXL1 ATAD2 ATF7IP ATG12 ATIC ATM ATP2A2 ATP5F1B ATP5F1C ATP5MC2 ATP5ME ATP5PD ATP5PO ATP6V0B ATP6V0D1 ATP6V0E1 ATP6V1D ATP6V1F ATRAID ATRX ATXN2 ATXN2L ATXN7L3B AUTS2 B4GALT1 BAG5 BAZ1B BCAP31 BCKDK BCL10 BCL7B BCLAF1 BDP1 BEX3 BEX4 BICC1 BIN1 BIRC6 BIRC7 BLOC1S6 BMPR2 BORCS7 BPHL BPNT2 BPTF BRD10 BRD3 BRD4 BRD7 BRD9 BRWD1 BTBD3 BTG2 BZW1 C11orf96 C5orf24 C6orf62 C8orf33 CALB1 CALM3 CALU CAND1 CAPN2 CAPRIN1 CAPZB CASP8AP2 CBR4 CBX1 CBX3 CBX5 CCDC14 CCDC141 CCDC34 CCDC47 CCDC59 CCDC6 CCDC66 CCDC8 CCDC88A CCN2 CCND1 CCND2 CCND3 CCNDBP1 CCNI CCNL1 CCS CCT7 CD320 CD63 CD99 CDC27 CDC34 CDC42BPB CDH11 CDH2 CDIP1 CDIPT CDK1 CDK10 CDK11B CDK12 CDK13 CDK2AP2 CDK6 CDKN1C CEBPB CELF1 CELF2 CENPF CEP170 CEP290 CEP350 CEP95 CERS2 CGGBP1 CHCHD10 CHCHD2 CHD1 CHD3 CHD4 CHD8 CHD9 CHM CHMP1A CHMP2A CHPT1 CHURC1 CISD1 CKAP2 CKAP4 CKB CKLF CKS2 CLIC1 CLINT1 CLPP CLPTM1 CLSTN1 CLTB CLTC CMTM8 CMTR2 CNN3 CNTN5 COA1 COL11A1 COL15A1 COL1A2 COL2A1 COL3A1 COL4A1 COL4A2 COL6A1 COL9A2 COMMD9 COMT COPA COPB1 COPE COPS6 COPS9 COQ9 CORO1B CORO1C COX4I1 COX5A COX6A1 COX7A2L CPB1 CPEB4 CPNE1 CPNE3 CRABP2 CREB1 CREBBP CREBZF CSNK2A1 CSNK2B CSTB CSTF3 CSTPP1 CTBP2 CTCF CTDSP2 CTNNAL1 CTNND1 CTR9 CTSA CTSD CTTN CTU1 CTXN1 CUL3 CUL5 CUX1 CXXC5 CYB5A CYB5R3 CYC1 CYP11A1 CYP11B1 CYP17A1 CYP20A1 DAB2 DAD1 DALRD3 DAP DAPK3 DBF4 DBI DBN1 DBNL DCAF10 DCAF7 DCN DCTN1 DCTN2 DCTN3 DCX DDHD1 DDX1 DDX17 DDX18 DDX21 DDX24 DDX39B DDX3Y DDX46 DDX52 DDX6 DECR1 DEK DENND4C DENR DHCR24 DHCR7 DHFR DHPS DHX15 DHX36 DHX9 DICER1 DIDO1 DIRAS3 DIS3 DIS3L DKC1 DLK1 DMAC2 DNAJA2 DNAJB14 DNAJC10 DNAJC4 DNM1L DNMT1 DNMT3A DPCD DPF2 DPM3 DRG2 DSP DTYMK DUSP23 DUSP9 DUT DYNC1H1 DYNC2I1 DYNC2I2 DYNLRB1 DYRK4 DZIP3 EBP EBPL ECH1 ECHS1 ECI2 EFHD2 EFNB1 EGR1 EHMT1 EIF1AX EIF1AY EIF2AK2 EIF2AK4 EIF3A EIF3I EIF3L EIF4A2 EIF4G1 EIF4G3 EIF4H EIF5B EIF6 ELK1 ELP1 EMC9 EML4 EMP2 EMP3 ENAH ENO1 EP300 EPC1 EPHX1 EPM2AIP1 EPRS1 ERBIN ESCO1 ETFB ETV1 EWSR1 EXT1 EXTL3 EZR FABP3 FABP5 FAM114A1 FAM120A FAM133B FAM161A FAM162A FAM53C FASTK FASTKD4 FAT3 FBLN1 FBN2 FBXL5 FBXO11 FCGRT FDFT1 FDPS FDX1 FDXR FEN1 FERMT2 FILIP1L FIS1 FKBP7 FKBP8 FLNA FLOT1 FLYWCH2 FN1 FOS FOSB FOXC1 FOXO4 FOXP1 FTL FUS FYTTD1 G0S2 G3BP1 GABARAPL2 GALE GALM GALNT1 GAPDH GATA6 GATAD2A GBP2 GDF11 GDI1 GGA2 GHITM GIPC1 GLB1 GLG1 GLS GMCL1 GNAS GOLGA4 GOLGB1 GOLIM4 GOLM1 GPAA1 GPATCH2 GPATCH2L GPATCH8 GPBP1 GPC3 GPCPD1 GPX8 GRAMD1B GRHPR GSN GSTA4 GSTO1 GSTP1 GSTT2B GTF2I GTF3C1 GTPBP6 H1-0 H2AZ1 H4C3 HADHB HAGH HAPSTR1 HAUS1 HAX1 HBZ HCFC1R1 HDAC2 HDDC3 HDHD2 HDHD3 HECTD1 HELLS HELZ HERC2 HIGD2A HINT2 HIPK2 HLA-DRB1 HLA-DRB5 HLTF HMGA2 HMGB1 HMGB2 HMGB3 HMGCL HMGN1 HMGXB4 HMOX2 HNRNPA1L3 HNRNPA3 HNRNPAB HNRNPC HNRNPD HNRNPF HNRNPH1 HNRNPLL HNRNPM HNRNPR HNRNPU HNRNPUL1 HOPX HP1BP3 HPGD HRC HSP90B1 HSPA1B HSPA4 HSPB6 HSPD1 HSPE1 HSPH1 HTATSF1 HUWE1 IARS1 IARS2 ICE2 ID1 ID2 ID3 IDI1 IFITM3 IGF2BP1 IGFBP2 IGFBP3 IGFBP4 IKZF4 IL11RA IMMP1L INHA INPP1 INTS3 IPO5 IPO7 IPO9 IQGAP1 IREB2 IRF2BP2 IRF2BPL ISG20L2 ISOC2 ITGB1 IVNS1ABP IWS1 JMJD1C JUNB KANSL1 KAT6B KDM1A KDM3B KDM5A KHDC4 KHDRBS1 KHSRP KIF1B KIF20B KIF2A KIF3A KLF6 KLHDC3 KLHDC8B KLHL24 KLHL27 KLHL9 KMT2A KMT2C KPNA4 KPNA6 KPNB1 KRAS KTN1 KYAT3 L3MBTL3 LAMB1 LAMC1 LAPTM4B LARP1 LARP4 LARS1 LCORL LDHA LEPROT LIMA1 LMNB1 LMNB2 LMO4 LONP1 LPIN2 LRPAP1 LRPPRC LRRC58 LRRC73 LRRFIP1 LSM5 LSM6 LSM7 LSM8 LTAP1 LUC7L2 LUC7L3 LYAR LYPLA2 LYRM9 MACF1 MACROH2A1 MACROH2A2 MAD2L1 MAG MAGI2 MAGOHB MAML3 MANF MAP3K5 MAP4 MAP4K4 MAPK1 MAPK6 MARCHF6 MARCHF7 MARCKSL1 MARK3 MAT2A MBD5 MBIP MBTPS1 MC2R MCL1 MCM3 MCM4 MCM7 MCRIP2 MDH1 MDH2 MDM4 MED13 MED6 MEF2C MEIS2 MEIS3 MESD METAP2 MEX3A MFAP2 MGA MGARP MGAT4B MGST1 MGST3 MIB1 MIDN MIEN1 MIER1 MIF MIS18A MIS18BP1 MLF1 MLF2 MMAB MND1 MOB1A MOB4 MPDU1 MRAP MRPL10 MRPL16 MRPL17 MRPL18 MRPL28 MRPL43 MRPL46 MRPL49 MRPS12 MRPS18A MRPS18B MRPS25 MRPS28 MRTO4 MSI2 MSL1 MSMO1 MT-ND1 MT-ND2 MT-ND3 MT-ND5 MT-ND6 MT2A MT3 MTCH1 MTDH MTFR1L MTHFD2 MTR MTREX MVD MVK MXRA7 MYADM MYC MYCBP2 MYH10 MYL12A MYL12B MYL6 MYL9 N4BP1 N4BP2 N4BP2L2 NADK NAP1L1 NAPA NASP NAT14 NBDY NCAM1 NCBP3 NCKAP1 NCOR2 NDN NDUFA10 NDUFA3 NDUFAB1 NDUFAF1 NDUFAF3 NDUFAF8 NDUFB1 NDUFB11 NDUFB5 NDUFB8 NDUFB9 NDUFS2 NDUFS4 NDUFS7 NDUFS8 NDUFV1 NDUFV2 NECAB3 NEFH NEU1 NFAT5 NFATC2IP NFE2L2 NFIB NFKBIA NFYB NHLRC3 NIN NIPBL NIPSNAP1 NIPSNAP3A NKTR NME3 NOC3L NOLC1 NOP14 NPEPPS NPW NR0B1 NR2F1 NR2F2 NR5A1 NRCAM NRIP1 NRK NSD1 NSD2 NSDHL NSMCE4A NTPCR NUBP1 NUCB1 NUCLEOLIN NUDT16 NUDT3 NUFIP2 NUP107 NUSAP1 OAZ1 ODC1 ODR4 ORAI1 ORAI3 ORC6 ORMDL2 OSBPL1A OSBPL8 OSR2 OXR1 P4HA1 P4HB PA2G4 PABPN1 PAICS PAIP1 PAK2 PAPSS2 PARK7 PARP1 PBRM1 PBX1 PCBD1 PCBP2 PCCB PCDH17 PCF11 PCLAF PCM1 PCNX1 PCNX4 PCOLCE PCSK1N PDCD7 PDHB PDIA4 PDS5B PDZRN3 PEBP1 PEF1 PEG10 PEG3 PELO PELP1 PEPD PEX10 PFN1 PGAM1 PGK1 PHACTR2 PHACTR4 PHB1 PHF14 PHF3 PHF6 PHIP PHLDA1 PHYH PIAS2 PIK3C3 PIK3R1 PINK1 PJA1 PJA2 PKNOX1 PLAGL1 PLAT PLEKHO1 PLP2 PLTP PMVK PNMA3 PNN PNPT1 PNRC1 PNRC2 POGZ POLDIP2 POLE3 POLR2A POLR2B POLR2E POLR2G POM121 POM121C PPIA PPM1K PPP1R13B PPP1R15A PPP1R35 PPP2R1A PPP4R3A PRCP PRDM2 PRDX1 PRDX3 PRDX5 PRKAR2A PRKD1 PRKDC PRMT2 PRP4K PRPF38B PRPF6 PRPF8 PRR13 PRR14L PRRC2A PRRC2B PRRC2C PSAT1 PSENEN PSMA5 PSMB1 PSMB3 PSMB6 PSMB7 PSMC2 PSMC5 PSMC6 PSMD12 PSMD8 PSME1 PSME2 PSME4 PTGFRN PTGR1 PTMA PTMS PTN PTPN1 PTPN2 PUM1 PUS7L PXDN PYCR2 QSER1 QTRT1 RAB11B RAB38 RAB7A RAB9A RABAC1 RABGAP1 RABL6 RAD21 RANBP1 RANBP2 RANGRF RARRES2 RB1CC1 RBBP4 RBBP6 RBM12 RBM17 RBM25 RBM26 RBM28 RBM33 RBM39 RBM4 RBM47 RBM6 RBM7 RBMS1 RBMX RCC1L RCN1 RCN2 RDH14 REL RERE RETREG2 REV1 REV3L RFC1 RFC4 RFNG RGN RGS3 RHBDD2 RHOA RHOB RHOBTB3 RHOC RHOD RHOG RIF1 RMI2 RNASEH2B RND3 RNF130 RNF19A RNF20 RNF216 RNF5 RNF7 RNH1 RNMT ROBO1 ROCK2 RORA RPA1 RPAP2 RPL21 RPL23 RPL26 RPL27A RPL28 RPL29 RPL30 RPL31 RPL34 RPL35 RPL35A RPL36 RPL36A RPL37 RPL37A RPL38 RPL39 RPL41 RPL7 RPLP2 RPN1 RPRD2 RPS10 RPS11 RPS12 RPS15 RPS15A RPS17 RPS19 RPS20 RPS21 RPS23 RPS24 RPS26 RPS27 RPS27A RPS28 RPS29 RPS4Y1 RPS8 RRBP1 RRM1 RRP15 RRP1B RRP7A RSL24D1 RUNX1T1 RWDD4 RYBP RYK S100A11 S100A13 S100A16 S100A6 SAFB SAMD4B SBDS SC5D SCAF11 SCAMP2 SCAP SCAPER SCARB1 SCARB2 SCPEP1 SDHA SDHB SDHC SDR39U1 SEC14L1 SEC31A SEC61G SEC62 SEMA4G SEMA6A SENP6 SEPTIN10 SEPTIN9 SERPINA5 SERPINB6 SERPINF1 SERTAD3 SESN3 SET SETD2 SETD5 SETX SF1 SF3A1 SF3B5 SFPQ SFRP1 SFSWAP SGK1 SGTA SH3BGRL3 SH3BP5 SH3GL1 SH3GLB1 SH3GLB2 SHISA5 SHPRH SIAH1 SKIC3 SKIL SKP2 SLBP SLC25A3 SLC25A36 SLC25A39 SLC25A6 SLC29A1 SLC2A1 SLC35F5 SLC39A1 SLC39A10 SLC44A3 SLC5A3 SLC75A1 SLF2 SLIRP SLTM SMAD2 SMAD5 SMARCA1 SMARCA4 SMARCA5 SMARCAD1 SMARCC1 SMARCD1 SMARCE1 SMC1A SMC2 SMC3 SMC4 SMC5 SMC6 SMCHD1 SMG1 SMIM1 SMIM8 SMNDC1 SNAPC5 SNCA SNRNP200 SNRPC SNRPE SNRPF SNRPG SNRPN SNU13 SNX21 SNX24 SOAT1 SOD1 SON SOX4 SPAG7 SPAG9 SPARC SPATC1L SPEN SPIN1 SPINT2 SPMIP5 SPRR2F SPTBN1 SPTSSA SQSTM1 SRA1 SRFBP1 SRGAP2B SRGAP2C SRPK1 SRRM1 SRSF3 SRSF4 SSBP3 SSRP1 STAG2 STAM STAR STARD7 STAT3 STK17B STMN1 STMN3 STRA6 STRBP SUGP2 SULT1A1 SULT2A1 SUPT16H SUPT20H SUPT5H SUPT6H SURF1 SUZ12 SYMPK SYNCRIP SYNRG TAOK1 TARDBP TASOR2 TBC1D4 TBL1XR1 TCEA1 TCEAL9 TCERG1 TCF7L2 TCOF1 TDG TDRD3 TECR TESC TEX264 TFDP2 THRA TIMM17B TIMM8A TIMP3 TJP1 TLE4 TLE5 TLK2 TM2D3 TM7SF2 TM9SF3 TMA7 TMED9 TMEM101 TMEM106B TMEM120A TMEM141 TMEM14C TMEM165 TMEM179B TMEM205 TMEM245 TMEM259 TMEM38B TMEM9 TMPO TMSB10 TNNI3 TNNT3 TNPO1 TNRC6A TNRC6B TNS3 TOMM20 TOMM5 TOP2A TOP2B TOPORS TP53BP1 TPD52L2 TPM1 TPM4 TPX2 TRA2B TRAPPC1 TRAPPC4 TRIM16 TRIM24 TRIM33 TRIM44 TRIM56 TRIP12 TRUB2 TSC22D3 TSEN34 TSG101 TSHZ1 TSHZ2 TSPAN13 TSPAN7 TSR1 TSTD1 TTC19 TTC3 TTN TUBA1A TUBA1C TUBB4A TUBGCP2 TUFM TUSC1 TUT4 TWF2 TXLNA TXN2 TYMS U2SURP UBAP2 UBAP2L UBB UBC UBE2C UBE2M UBE3A UBE4B UBN1 UBQLN1 UBTF UBXN6 UBXN7 UFC1 UGCG UHRF1 UPF2 UPF3A UQCC5 UQCRC2 UQCRFS1 URI1 USB1 USP1 USP10 USP14 USP22 USP3 USP34 USP47 USP48 USP5 USP7 USP9X UTRN VAMP2 VAMP5 VAT1 VCAN VCL VEGFB VMA21 VPS25 VPS28 VRK1 VTA1 WAC WAPL WBP2 WDR43 WDR45 WDR82 WDR83OS WFDC1 WHR1 WLS WNK1 WNK3 WNT4 XIAP XPO1 XRCC5 YBEY YEATS4 YIPF2 YIPF3 YIPF4 YLPM1 YME1L1 YPEL3 YTHDC1 YWHAG YWHAZ ZBED1 ZBED5 ZBTB20 ZBTB35 ZBTB44 ZC3H14 ZC3H18 ZC3H7A ZDHHC12 ZDHHC4 ZEB2 ZFC3H1 ZFHX3 ZFHX4 ZFP36L1 ZFYVE16 ZG16B ZHX1 ZKSCAN1 ZMYM2 ZMYM4 ZNF117 ZNF146 ZNF148 ZNF207 ZNF22 ZNF24 ZNF275 ZNF280D ZNF292 ZNF302 ZNF32 ZNF322 ZNF326 ZNF37A ZNF397 ZNF430 ZNF431 ZNF444 ZNF451 ZNF462 ZNF503 ZNF609 ZNF618 ZNF638 ZNF644 ZNF652 ZNF721 ZNF770 ZNF791 ZNHIT1 ZRANB2 ZWINT

Column: Table_8.csv--Unnamed_0; Table_8.csv--gene
Caption: Click here for additional data file
Genes (834): ABCA1 ABCA5 ACAA2 ACAT2 ACBD5 ACO2 ACSS1 ACYP1 ADGRL2 ADISSP AFF4 AHCY AIMP1 AK1 AKAP12 AKAP17A AKAP7 AKIRIN1 ALDH1B1 ALDH3A2 ALG3 ALYREF AMD1 AMHR2 ANKRD11 ANXA4 AP2M1 APIP APOC1 ARF1 ARHGAP18 ARL2BP ARL6IP1 ARL6IP4 ARLN ARPC2 ARPC4 ARRDC3 ASAH1 ATOX1 ATP1B3 ATP5F1B ATP5F1D ATP5F1E ATP5IF1 ATP5ME ATP5MF ATP5MG ATP5MJ ATP5MK ATP5PO ATP6V1G1 ATXN10 AUP1 AVPI1 B2M BABAM2 BAMBI BBS2 BCAP31 BCL7B BCLAF1 BEX2 BEX3 BEX4 BIN1 BNIP3 BNIP3L BOLA3 BORCS7 BPTF BRD2 BRD3 BRD4 BRK1 BSG BTF3 BTG1 BTG2 C11orf58 C11orf96 C1orf35 C7 CACNB2 CALD1 CALM2 CALM3 CALR CAP1 CAPNS1 CAST CBX5 CCDC124 CCDC141 CCDC85B CCDC86 CCDC88A CCDC90B CCND3 CCNE1 CCNI CCT5 CCT6A CD59 CD9 CD99 CDC42 CDIP1 CDK2AP2 CDKN1C CFAP20 CFL1 CGGBP1 CHCHD1 CHCHD5 CHCHD7 CHD2 CHMP3 CHMP5 CHORDC1 CHSY1 CIAO2A CIMIP2B CIRBP CITED2 CLIC1 CLK1 CLNS1A CLTC CMC1 CMTM6 CNBD2 CNBP CNOT8 COA5 COL15A1 COL1A1 COL1A2 COL3A1 COL4A2 COMMD6 COMT COPB1 COPS7A COPS9 COX11 COX16 COX17 COX20 COX5A COX6B1 COX6C COX7A2 COX7B COX7C COX8A COXFA4 CPE CSNK2B CTDNEP1 CTNNAL1 CTSC CTTN CWC15 CYB5R3 CYC1 CYP11B1 CYP21A2 DAP DCAF11 DCN DCP2 DDIT4 DDX21 DDX3X DDX3Y DDX5 DDX50 DEMA1 DENR DGAT1 DHRS4L2 DIPK2A DKC1 DLC1 DLD DLK1 DNAJA1 DNAJB1 DNAJC12 DNAJC15 DPM1 DPM3 DPP10 DRC9 DST DSTN DUS1L DUSP1 DUSP14 DUSP23 DUSP9 DYNC1H1 DYNLL1 DYNLRB1 EBP ECH1 EEF1A1 EEF2 EGLN1 EGR1 EIF1AY EIF1B EIF2A EIF3F EIF3G EIF3L EIF4A1 EIF4A3 EIF5 EIF5A EIF6 ELP1 ELP5 EMC4 ENC1 EPCAM ERG28 ERGIC3 ERI3 ESD ESF1 ETNK1 ETNK2 ETV5 EXOC5 EXOSC6 FADS1 FAM162A FARP1 FDFT1 FDXR FGFR4 FGFRL1 FKBP1A FKBP2 FOSL2 FSTL1 FUS G6PC3 GABARAP GADD45G GALE GALNT2 GAR1 GCC2 GCHFR GDI2 GGA1 GHITM GIPC2 GLRX GLRX2 GLRX5 GLS GLTP GMDS GMFB GNAI2 GNAS GNG11 GNG5 GOPC GORASP2 GPS1 GPX8 GRAMD1B GRB14 GSK3A GSN GSTM3 GSTP1 GSTT2B H2AJ H2AX H4C3 HACD3 HADHB HBA1 HBA2 HBG2 HBP1 HDAC1 HERPUD1 HIBCH HIGD1A HMGA2 HMGB2 HMGN1 HNRNPA0 HNRNPA1 HNRNPAB HNRNPDL HNRNPF HNRNPH2 HNRNPL HNRNPM HOXA5 HOXA7 HSD3B2 HSP90AA1 HSP90AB1 HSPA13 HSPA1B HSPA5 HSPA8 HSPA9 HSPB1 HSPB6 HSPE1 HSPH1 HUWE1 IDH3B IFI27L2 IGF2BP1 IGFBP2 IGFBP5 IL11RA IL6ST IMMP1L IMPDH2 INHA INTS11 IP6K2 ISYNA1 ITGA1 ITGB1 IVNS1ABP JUN JUND KDELR1 KDM5B KGD4 KHDRBS1 KIF3A KLF2 KNOP1 KRTCAP2 KXD1 LAMB1 LAPTM4B LCMT1 LDHA LDLR LENG8 LGALS1 LGALS3BP LIMA1 LIN7C LMAN1 LMNA LMO2 LRP12 LSM3 LSM5 LSM7 LSM8 LTV1 LY6E LYPLA2 MACF1 MAGED2 MANBAL MAPK1 MBNL1 MCFD2 MDK MED16 MED19 MED29 MED31 MEF2C MEST MGST1 MICU1 MICU3 MIDN MIF MLEC MLF2 MME MOB4 MRPL12 MRPL23 MRPL33 MRPL37 MRPL49 MRPL52 MRPS12 MRPS2 MRPS21 MRPS33 MSX1 MT-ATP8 MT-CO2 MT-ND3 MT-ND4L MT-ND6 MT2A MTDH MTLN MXRA8 MYC MYL9 NAA38 NAMPT NAPA NDFIP1 NDN NDUFA1 NDUFA10 NDUFA11 NDUFA12 NDUFA2 NDUFA3 NDUFAF2 NDUFAF3 NDUFB1 NDUFB3 NDUFB4 NDUFB6 NDUFB8 NDUFC1 NDUFC2 NDUFS2 NDUFS4 NDUFS5 NDUFS6 NDUFS7 NDUFV1 NDUFV3 NECAB3 NETO2 NFE2L2 NFKBIA NFYC NHP2 NIPSNAP1 NKIRAS2 NME4 NOAZFP NOL7 NOP10 NOP56 NOP58 NPW NR0B1 NR4A1 NRBP1 NRP2 NSD3 NSDHL NSMCE3 NUCKS1 NUCLEOLIN NUDT21 NUDT22 OAF OAT OBSL1 OGT ORMDL1 OST4 OXA1L OXR1 P3H2 P4HA1 PA2G4 PABPN1 PAM16 PCBP2 PCMTD1 PDCD4 PDCD6 PDCD6IP PDCD7 PDHB PDK1 PDLIM5 PEG10 PET100 PFDN4 PFN1 PGK1 PHACTR2 PHB2 PHF23 PHKB PHLDA1 PHYH PIGT PIN4 PITHD1 PLD3 PLIN2 PLIN3 PNPLA2 PNPLA4 POLR2C POLR2I POLR2L POLR3K POMC POP7 PPA2 PPIF PPP1CA PPP1R14A PPP1R16A PPP1R1A PPP2CA PPP2R1A PQBP1 PRAF2 PRCC PRDX1 PRDX4 PRDX5 PRKACA PRKDC PRMT1 PRPF38B PRPF8 PRR13 PRRC2C PSD3 PSMA2 PSMD12 PSMD6 PSMD7 PSPH PTMA PTOV1 PTP4A2 PTRH1 PTTG1 PUM3 PYURF QPCT RAB13 RAB1B RAB31 RAB32 RAB5C RAB7A RAC1 RALYL RAMP1 RAP1A RARRES2 RBIS RBM3 RBM38 RBMX RBPJ RDX REEP6 RFC1 RGN RGS3 RHBDD2 RHOA RHOB RHOC RHOD RND3 RNF167 RNF5 RNMT RNPS1 ROGDI ROMO1 RPL12 RPL17 RPL18A RPL21 RPL22 RPL22L1 RPL26L1 RPL27 RPL27A RPL28 RPL30 RPL31 RPL32 RPL34 RPL35 RPL35A RPL36 RPL37 RPL37A RPL38 RPL39 RPL4 RPL7 RPL7L1 RPLP2 RPS10 RPS13 RPS15 RPS15A RPS17 RPS19 RPS20 RPS21 RPS23 RPS24 RPS25 RPS26 RPS27 RPS27L RPS28 RPS29 RPS3 RPS4X RPS4Y1 RPS8 RPSA RSL1D1 RTL8C RXYLT1 S100A11 SAE1 SAR1B SAT1 SCARB1 SCARB2 SDHC SEC14L1 SEC61G SEC62 SEM1 SEPTIN11 SERTAD3 SET SF1 SF3A3 SF3B2 SF3B4 SFPQ SFRP1 SFXN4 SGTA SIAH2 SIGMAR1 SIMC1 SKA2 SKIC3 SKP1 SLC16A7 SLC16A9 SLC25A1 SLC25A3 SLC25A6 SLC2A4RG SLC38A2 SLC39A1 SLC52A2 SLF2 SLIRP SMAD5 SMARCA1 SMARCA4 SMARCD3 SMIM10L2A SMIM26 SNAPC1 SNCG SNRNP25 SNRNP70 SNRPB SNRPC SNRPE SNRPF SNRPG SNRPN SNX2 SOAT1 SON SPATS2L SPCS3 SPINT2 SPPL3 SPTBN1 SREK1 SREK1IP1 SRP9 SRRM2 SRSF2 SRSF7 SSNA1 ST13 STAR STK17B STMN1 STMP1 STRA6 STX8 SUMO2 SUPT16H SUPT4H1 SYMPK SYNE1 SYTL2 TADA3 TAF11 TAF7 TAX1BP3 TBCB TCEA1 TCEA3 TCEAL4 TCEAL9 TECR TERF2IP TESC TEX264 TFDP2 THUMPD1 TIMM10 TIMM8B TM7SF2 TMA7 TMBIM4 TMED9 TMEM109 TMEM115 TMEM120A TMEM203 TMEM258 TMEM41A TMEM9 TMEM97 TMPO TMSB10 TMSB4X TNNI3 TNXB TOB1 TOMM20 TOMM5 TOMM7 TOR2A TPI1 TPM4 TRABD TRAPPC6A TRIM28 TRIOBP TRMT10C TSC22D3 TSC22D4 TSEN34 TSG101 TSNAX TSPAN13 TSPAN3 TSPAN7 TSR2 TUBA1A TUBB4A TUBB4B TUFM TXN2 TXNDC12 TXNDC17 TXNIP TXNRD2 UBA52 UBE2M UBE2N UBE2S UBFD1 UBL5 UFM1 UQCC2 UQCC5 UQCC6 UQCR10 UQCRB UQCRC1 UQCRFS1 UQCRQ UROD USB1 USF2 USP15 VAMP2 VCP VEGFA VIM VMA21 VMA22 VPS25 VPS28 VPS4A VSNL1 WBP4 WDR83OS WWTR1 XBP1 XPO1 XRCC6 YDJC YIPF2 YTHDF2 YWHAB YWHAQ ZCCHC3 ZCRB1 ZDHHC2 ZFP36L1 ZFP36L2 ZFYVE16 ZMYND8 ZNF24 ZNF292 ZNF302 ZNF428 ZNF451 ZNF503 ZNF593 ZNF787 ZRANB2

Column: Table_9.csv--Unnamed_0; Table_9.csv--gene
Caption: Click here for additional data file
Genes (899): A2M AASDHPPT ABHD14A ACAA1 ACADS ACAT1 ACAT2 ACBD3 ACOT13 ACP2 ACSL3 ACTB ACTG1 ACTN4 ACTR6 ACYP2 ADAR ADGRL2 ADGRV1 ADH5 ADSS2 AFG3L2 AGRP AGTRAP AHI1 AIMP1 AKAP7 AKAP8L AKIP1 AKIRIN2 AKT2 ALDH1A1 ALDH7A1 ALG5 ANAPC16 ANAPC5 ANKRD12 ANXA4 ANXA5 AP1S1 APMAP APOA1 APOC1 APPL1 ARF5 ARFGAP2 ARID4A ARL6IP5 ARL6IP6 ARMC10 ARMCX1 ARRDC3 ASNSD1 ATF7IP ATG3 ATP1B3 ATP5F1C ATP5F1D ATP5F1E ATP5IF1 ATP5ME ATP5MF ATP5MJ ATP5MK ATPAF1 ATRAID ATXN2 ATXN7L3B B2M BABAM2 BBIP1 BBX BCL10 BLCAP BLOC1S4 BNIP3 BOLA3 BRD3 BTG1 BUD23 BZW2 C11orf96 C15orf40 C1QTNF4 C1orf53 C5orf15 C5orf24 C7 CACNB2 CADM1 CALR CAND1 CAPRIN1 CAPZA1 CAV2 CAVIN3 CBX5 CBY1 CCDC25 CCDC43 CCDC59 CCDC69 CCDC74A CCDC88A CCDC90B CCDC91 CCND2 CCNDBP1 CCNI CCS CD46 CD55 CD99 CDC26 CDC42 CDC50A CDC5L CDH2 CDK2AP2 CDK6 CDKN1C CEBPZ CERT1 CFAP298 CFAP36 CFL2 CHCHD1 CHCHD5 CHCHD7 CHGA CHGB CHLSN CIAO2A CIMIP2B CIRBP CISD1 CKB CLINT1 CLK1 CMC1 COA3 COA6 COL11A1 COL1A1 COL1A2 COL2A1 COL3A1 COMMD1 COMMD2 COMMD3 COMMD6 COMMD9 COMT COPS2 COPS3 COPS5 COPS9 COQ4 COX17 COX6C COX7A2L COX7B COX7C COXFA4 CPB1 CPE CPSF3 CPSF6 CRIPTO CSNK2A1 CSNK2B CTNNAL1 CTSC CUL1 CUTA CWC15 CYB5A CYP11A1 CYP11B1 CYP20A1 CYYR1 DAAM2 DCP2 DCTD DDA1 DDIT4 DDOST DDX3X DDX3Y DDX49 DDX56 DEPP1 DERA DESI2 DGCR6L DHX15 DLK1 DNAJB9 DNAJC1 DNAJC19 DNM3 DNMT3A DPP10 DPP7 DPY30 DTD1 DUSP1 DUSP23 DUSP5 DYNC2LI1 DYNLT1 DYNLT3 EBAG9 ECHDC2 ECI2 EEA1 EFHD2 EGR1 EID1 EID2 EIF1AY EIF2A EIF2B1 EIF4B EIF4EBP2 ELP1 ELP5 EMC7 EMD EMP2 EMP3 ENO1 ENO3 EPCAM EPHX1 EPHX2 EPM2AIP1 EPN1 EPRS1 ERN1 ETFRF1 ETNK1 ETNK2 ETV1 EXOC6 EXOSC1 EXOSC6 EXOSC8 FADS2 FAM114A1 FAM229B FAM53C FDPS FDX1 FGF12 FGFR1OP2 FH FKBP1A FMC1 FN3K FNDC10 FOS FOSB FOXK2 G0S2 GABARAPL2 GADD45A GADD45G GALNT1 GAPDH GASK1B GCC2 GET1 GFPT1 GGA1 GGPS1 GLOD4 GLRX5 GLS GLT8D1 GLYR1 GMFB GMPR2 GNAS GNG12 GOLGA4 GOPC GOT1 GPN3 GPX7 GRAMD1B GRB14 GRIK1 GRK5 GRN GSTA3 GSTT2B GSTZ1 GTF2F2 GTF2I GTF3C6 GULP1 H1-0 H1-2 H2AC25 H2AJ HACD3 HBA1 HBA2 HBG2 HBP1 HBS1L HDIP1 HEBP1 HEBP2 HERC4 HIKESHI HLA-A HLA-B HLA-C HLA-DRB1 HLTF HMGN3 HMGN5 HNRNPA0 HNRNPD HP1BP3 HPF1 HPGD HS2ST1 HSF2 HSP90AA1 HSPA5 HSPA8 HSPB1 HSPD1 HTATSF1 ID2 IDH1 IDH2 IDH3G IER2 IFI27L2 IFT25 IFT52 IFT57 IGBP1 IGF1R IGF2BP1 IGFBP2 IGFBP5 ILF3 ING4 INHA INSIG1 IP6K2 IREB2 ISCA2 ISCU ISOC1 ITGA1 ITGAV ITM2C ITPA JUN KCNJ5 KCNMA1 KIAA1586 KIN KLF2 KLF4 KLF6 KRTCAP2 LACTB LAMB1 LAMP2 LAMTOR1 LCOR LDHA LGALS3BP LIN7C LMAN2 LONRF2 LPGAT1 LRP12 LRRFIP1 LRRN3 LSM12 LSM5 LSM8 LTBP3 LTN1 LUC7L3 LUZP1 LY6E LYVE1 MAEA MAGED2 MAGEH1 MALSU1 MAN1A2 MAN2A1 MAP2K2 MAP3K13 MAPK1 MAPK10 MAPK13 MAPRE2 MARCKSL1 MBNL1 MBNL2 MBOAT7 MBTPS1 MC2R MCFD2 MCRIP1 MDK MED21 MED4 METAP2 METTL9 MGME1 MICU1 MICU3 MIF MINPP1 MLX MME MOB4 MORN2 MPDU1 MPHOSPH10 MPHOSPH8 MPPED2 MRAS MRFAP1 MRFAP1L1 MRM2 MRPL10 MRPL11 MRPL12 MRPL18 MRPL2 MRPL22 MRPL33 MRPL39 MRPL51 MRPL57 MRPL58 MRPS14 MRPS18C MRPS21 MRPS23 MRPS25 MRPS33 MRPS7 MRPS9 MT-ATP8 MT-CO1 MT-CO3 MT-ND1 MT-ND2 MT-ND3 MT-ND4 MT-ND4L MT1E MT2A MTAP MTHFD2L MTLN MTPN MTUS1 MTX2 MVB12A MVD MXD4 MXRA7 MYADM MYH10 MYH9 MYL12A MYL9 NAA20 NAA50 NACA NAGLU NAT14 NCAM1 NCBP2AS2 NCLN NDUFA1 NDUFA10 NDUFA11 NDUFA13 NDUFA2 NDUFA3 NDUFB1 NDUFB3 NDUFB4 NDUFB6 NDUFC1 NDUFS1 NDUFS4 NDUFS5 NEFM NELFCD NFU1 NHLRC3 NICOL1 NIPA2 NIPSNAP3A NIT1 NKAP NOB1 NOL7 NOP53 NOSTRIN NR5A1 NRCAM NRDC NRIP1 NRK NRP2 NSMCE3 NSMCE4A NT5C3A NT5C3B NT5DC1 NTHL1 NTPCR NUCB2 NUCKS1 NUCLEOLIN NUDT22 NUDT9 NUFIP2 NUP42 OARD1 OAZ1 OBSL1 OCIAD2 OGT OPA1 OPTN ORAI3 OSBPL8 OSBPL9 OST4 PABPC1 PACSIN3 PARL PBXIP1 PCMTD1 PCNP PDCD4 PDCD5 PDCL3 PDGFD PDHX PDIA3 PDRG1 PEF1 PEG10 PET100 PEX39 PFDN4 PFN1 PGAM1 PGK1 PHACTR2 PHGDH PHLDA1 PHYH PIERCE1 PIH1D1 PIK3C3 PIN4 PINK1 PKIA PKM PLAAT3 PLAGL1 PLIN2 PMF1 PMVK PNRC2 POLDIP2 POLR1F POLR2I POMC PPA1 PPDPF PPIB PPID PPIL4 PPP1CB PPP1R16A PPP2R1A PPP4R2 PPP4R3B PRDX3 PRDX6 PRKACA PRKAG1 PROX1 PRP4K PRPF8 PSMA2 PSMA5 PSMB4 PSMB8 PSMC4 PSMD10 PSMD9 PTGR3 PTMA PTPMT1 PTRHD1 PURB QTRT1 RAB1A RAB1B RAB2A RAB5IF RAB7A RAB9A RABEP1 RAC1 RAD51C RALB RALGPS2 RAN RANBP2 RBM3 RBPJ RBX1 RDX REEP5 REEP6 REST RFC1 RGCC RHOB RHOC RIMS2 RIOK3 RNF11 RNF13 RO60 ROCK2 ROMO1 RPA3 RPE RPL13A RPL17 RPL22 RPL23 RPL24 RPL26L1 RPL27 RPL27A RPL3 RPL30 RPL31 RPL32 RPL35 RPL35A RPL36 RPL37 RPL37A RPL38 RPL39 RPL8 RPP40 RPRD1A RPS10 RPS17 RPS20 RPS26 RPS27 RPS28 RPS29 RPS3A RPS4X RPS4Y1 RPS6 RPS7 RPS9 RRP36 RTN3 S100A10 S100A6 SBDS SCAF11 SCD5 SCO1 SCP2 SDAD1 SDHD SEC11C SEC61G SELENOH SELENOP SEM1 SEPTIN7 SEPTIN9 SERTAD1 SF3B5 SFXN4 SH3YL1 SIKE1 SKIC3 SKIL SLC16A7 SLC16A9 SLC25A1 SLC25A38 SLC25A6 SLC35B1 SLC40A1 SLC75A1 SLF2 SLIRP SLU7 SMAD5 SMARCA5 SMARCB1 SMC3 SMCO4 SMIM10L1 SMIM10L2A SMIM20 SMIM26 SMIM30 SMIM7 SMS SNAP29 SNAPC5 SNAPIN SNRNP25 SOD1 SOD2 SON SPAG16 SPAG7 SPINT2 SPMIP5 SPRYD4 SPTAN1 SPTLC1 SQLE SRM SRP54 SRPRA SRRM1 SRSF3 SRSF6 SRSF8 ST3GAL6 STARD7 STK11 STK17B STK4 STX8 SUCLG2 SUMF2 SUMO3 SURF1 SURF2 SUZ12 SVBP SYNGR1 SYTL2 TAF15 TBCA TBCB TCAF1 TCEA1 TCEA3 TCEAL9 TCF4 TCP1 TESC TESK1 TEX264 TFAM THRAP3 THUMPD1 THYN1 TIA1 TIMM8B TIMMDC1 TKT TLE4 TLK1 TMA16 TMA7 TMED3 TMED7 TMEM126B TMEM14A TMEM14B TMEM167A TMEM203 TMEM245 TMEM258 TMEM263 TMEM41B TMEM70 TMEM97 TMOD3 TMSB4X TNNI3 TNPO1 TOMM20 TOMM5 TOR1AIP2 TP53RK TPGS1 TPI1 TPM2 TRAP1 TRIP11 TRIQK TRUB1 TSFM TSPAN12 TSPAN31 TSPYL1 TSTD1 TTN TUBA1A TUBA1B TUBB TUBB4B TUBGCP2 TUSC2 TUT4 TWF2 TWIST1 TXNIP TXNRD1 U2SURP UBA6 UBAC2 UBAP2 UBE2B UBE2E1 UBE2E3 UBE2H UBE2I UBL5 UBQLN1 UBXN6 UFL1 UFSP2 UNC50 UPF3A UQCC2 UQCC5 UQCR10 UQCRB USP14 USP15 USP34 USP5 VCAN VPREB3 VPS13C VSNL1 WASHC3 WASL WBP4 WDR33 WHRN XBP1 XPO1 XRN2 YBX3 YEATS4 ZBED11 ZBTB20 ZCCHC17 ZCRB1 ZDHHC4 ZFAND1 ZFP36 ZFYVE16 ZG16B ZHX1 ZMAT2 ZNF117 ZNF226 ZNF24 ZNF302 ZNF451 ZNF638 ZNF706 ZNG1A
